Paper: PMC8530322
Gene lists read by software from the paper's tables and supplementary files (Rummagene). Names were converted to human gene symbols, whatever the organism studied; row order is not kept.

Column: pone.0258316.s002.xlsx-GG_776_no-AA_776_no-Symbol
Caption: these pathways and functions. An average of 300 genes (detailed in S2_supplementary_DEG_lists section in **S2 File**)  The complete statistical summary statistics of the differential expression analysis.(XLSX)  Click here for additional data file
Genes (225): EPS8L1, FIGNL1, PLK4, MSR1, ACTG1, TMEM121, FRMD4B, TOGARAM2, OLIG1, HIBCH, NPHP3, GSTM2, CRYZ, RPS2, RNF212, DCSTAMP, ZNG1E, DEFA1, MSANTD4, NSUN2, ZNF180, KRT72, PRPS1, HSD17B4, GSTM3, C1QA, CCDC112, ARMCX2, AOAH, SERPINE1, PIGV, NAIP, TAF1C, TCAF2, ENO3, COPS3, HK3, NBPF10, MYOM2, PDPK1, SLC9A5, CTNND1, CCL8, MMP8, TNFRSF1A, CCL7, SMARCA2, RABGGTA, DARS1, PGS1, CBY1, TAPT1, PGM3, NFATC3, EZH1, YTHDF3, MGAT5B, RAMP1, PCM1, IL1RN, MAPK11, THOC5, MRPL4, GNG2, POR, POLL, ABCC11, ARID2, ST8SIA1, CDK2, PODXL, TSNAXIP1, TOP6BL, CYP2D6, SCIN, ZNF727, SDC2, CA6, TVP23C, FABP3, SYPL2, ERCC1, PGF, CLEC7A, CTTNBP2, DMAC1, MIB1, COA1, CDK2AP1, PPP1R13B, MGAT1, MERTK, BBIP1, USP7, OLR1, SLC7A6, CCDC9B, FABP2, CD1B, ARSB, NSG1, SLC25A29, NCAPD2, PDE8B, TP63, PSEN2, MTHFSD, AKR1E2, HPGD, RAB27A, GCSH, UBE2I, F3, SYDE1, DHRSX, CDC50A, ELL3, TP53I3, TM4SF19, FAM131B, MARK2, RWDD3, CRNKL1, ACSF3, MKLN1, SYCE1, FAM76A, GPT2, HCAR2, FGL2, NPR1, PHGDH, SLC8B1, CCL24, CYP27B1, PHF20, TOP3A, SPINT2, ARFRP1, GPHN, CALHM6, ZNF212, SMARCB1, LPL, IP6K2, ANKMY1, SH3YL1, CHIT1, CAPG, NMNAT3, PKIB, PRAM1, ATP2A3, MXI1, ALDH1A2, ARHGEF10L, CD3G, SLC3A1, WASF3, MOK, ATP2A1, ADGRE5, GCA, NPIPB13, BRD3OS, HS1BP3, PPP6R3, SPECC1, ACACB, NPIPA7, RUFY4, WARS1, DMPK, ZNF84, STX12, MMP12, SPNS3, PLA2G4C, ALKBH8, CCL25, LILRA5, PLCB1, YWHAE, CACNB2, CIB2, LRRC1, CLEC12A, CSF3R, CHI3L1, VPS13D, ITGB2, IRF3, MDGA1, LGALS2, PARP3, CCNJL, GSTM1, IL11, OCSTAMP, AGAP5, LUC7L3, NCOA4, ARL8B, PMM2, WAC, ZNF385C, CALCOCO2, DZANK1, RBM20, SLCO2B1, COL8A2, HEY1, NABP1, MECP2, FCGR1A, TBC1D3, PRPSAP2, CALB2, PSMA4, NAPEPLD, SMC1B, STXBP4, INTS13, FAM53B, FLACC1

Column: pone.0258316.s002.xlsx-GG_776_TH17-AA_776_TH17-Symbol
Genes (227): STK33, CCNC, MYO15B, DMPK, CALHM6, DNMT3B, PLXNC1, TACSTD2, SLCO2B1, MKRN1, RABL2B, DGKG, TFPI, MTHFSD, DCUN1D4, RBM11, TSC22D1, SDC2, RPL9, PNMA8A, AICDA, NDRG3, FGFR1, TP53, LRIG3, KIAA0408, IL1RAP, SLC30A8, CLEC5A, TUBGCP6, PGS1, MTIF2, RALGPS1, FER, DCSTAMP, PPIH, TUSC3, IKBKB, IQCE, CCBE1, TSGA10, SIX3, TSPAN4, NLRC5, TCHP, COPS7A, PARP14, FLOT2, FKRP, ACBD4, NUP42, CYTH4, WBP11, ZNF638, EIF2D, SPON2, LIMS2, FXYD2, ZNF823, TG, MBOAT7, CHP1, NUP93, SEC31A, OAZ2, SCARB1, MRPL49, ITGB2, ATP1B3, NRP1, ATG16L1, NOD2, ARIH2, CYP2E1, LOC389831, TMEM134, PITPNC1, CCDC159, METTL25, ITPR1, NAGK, LGALS2, SCIN, TP53TG3D, TIAM2, LDHC, HDX, CENPT, CCDC74B, MMAB, CKAP2L, YAP1, EP400, CD81, FN1, SALL2, USP7, GSTM2, NUMA1, SPACA6, RBM39, ANO5, TCF25, LYPD5, NTN4, CD300E, FABP2, CHI3L1, GRTP1, OCSTAMP, MCHR1, SETDB2, PAK1, HBS1L, SEPSECS, MX1, BCL2L12, TGFB1I1, RUBCNL, FABP3, FIGNL1, NBPF10, ATP2A3, NAIP, NPIPA7, ATG12, PPARA, NDUFS2, ARHGEF10L, HNMT, WWTR1, DHRS11, RPS7, COA1, FGL2, COQ6, MLH3, PPP6R3, NELFCD, C1QA, MSR1, ST3GAL1, CCM2, RAB11FIP1, TDRD6, MLH1, ALOXE3, OSBPL3, POR, SYCE1, USP25, LILRB2, ATG4B, CDK5RAP3, SLC41A3, ZNF410, PRICKLE3, CACNB2, PCDHGA12, TXNL1, TMEM67, GRB10, ZNF93, MS4A4A, B4GALT7, TNFSF13, NSD2, BARD1, NGDN, DNAJC7, SRR, ORAI2, MOK, ZSWIM7, GPLD1, CHIT1, TMEM143, PBRM1, CA6, LILRB4, RAB30, TRIM4, ELAC2, RAPSN, KRT72, C14orf93, PGM3, IQGAP2, HK3, WARS1, ATRIP, CNKSR2, KLRG1, TMEM132A, AGBL5, NPEPPS, B3GALT2, ZNF568, NOP53, GSTM3, GSTM1, GNLY, TNFRSF1A, TFB1M, SIDT1, MDC1, GPR161, FES, MUTYH, PRDM8, COL9A3, IL1RN, MMP12, AKR1E2, ZNF415, IL12B, PSTPIP2, JKAMP, CLEC7A, CD1B, IRAG2, CARD16, CALCOCO2, MAN2A2, C2orf72, ZNF727, CACNA2D4

Column: pone.0258316.s002.xlsx-GG_778_no-AA_778_no-Symbol
Genes (229): NEDD9, MAP2K5, AZU1, OCSTAMP, LST1, ATP7B, OLR1, DEFA1, COXFA4L3, LILRB2, LILRB3, FIGNL1, UROS, PDE4DIP, DACT3, SLC4A5, CASP7, CSDE1, INTS11, PACRGL, MMP12, SLC37A4, CFD, NDUFAF6, NPIPA7, NPIPB13, SKA2, RAB9A, LILRA2, ITGB2, MPI, CAPG, KCNE1, RASAL2, PCTP, MLF2, CA6, UBE3A, SULF2, SYT15, LRP8, PGS1, TP53TG3D, SENP1, RAMP1, RRP12, ALDH1A2, NBPF10, KIR3DL3, RPS2, CD40, NSUN2, AKR1B1, COA1, CEACAM6, SLC8A1, SIL1, TCF15, RWDD1, TMEM176B, CYP2D6, CSTA, SCIN, NUPR1, S100A9, MED16, DNAJC7, NAIP, TAF1C, CCL7, BTN2A1, SHPRH, CCL25, CCDC66, CDC45, MTIF3, DMPK, OVOL1, NFATC3, KLRG1, ATP6V0B, SLC17A3, ABCG1, DMTN, RIN2, ADAP1, CLEC7A, CLEC12A, LSMEM1, PLPP5, LRP4, SYCE1, TUBA4A, NADK2, PTGER1, SERPINE1, RETN, ZFP36L1, PM20D1, SPATA33, PLCB1, TMEM94, RMDN1, MLH3, FCGR1A, ZNF697, DCSTAMP, TNFRSF1A, ZNF155, PPP6R3, SGK1, KIAA0319L, ATP2A3, HCK, TOM1, FABP2, LGSN, OR2AE1, SOD2, ZNF180, TMEM121B, ANKRD29, CCL18, IL1RN, MMP19, POR, LITAF, SUPT5H, AK8, TMCO6, MAP3K4, CHI3L1, F3, MSR1, GSTM2, VMO1, SPINK1, CLK3, VEGFB, TBC1D31, GSTO1, FGL2, PGLYRP1, WARS1, LPL, RALGDS, ZMYND10, LDHB, GSDMD, CSNK1G1, CLEC5A, LGALS2, SPDYA, CDKL1, MMP9, EDC3, SLC22A5, TYK2, ZNF875, CFAP95, OLIG1, GYPA, CANT1, HR, LILRA6, LRRC10B, MCOLN3, MMP8, LILRB1, NLRC5, ARHGAP22, FPR1, CLEC4E, SLAMF8, HEPH, VILL, SUCO, CD1B, SIN3A, DDTL, GPR132, KIAA0930, CDA, MED15, CEP95, CRBN, ACVR2A, DZANK1, MED22, CD300E, GRTP1, SLC1A3, ZCCHC10, NSG1, KRI1, RRAD, TRIM16, TTYH1, DNAJC4, OLFML3, TTC16, CEACAM8, ARAP1, ACAD11, NRP1, DCAF6, DDX3X, AHI1, COPS7A, IP6K2, XPO6, IL17RE, HCAR1, GSTM3, HYI, SIX3, TUBB6, TDRD6, GGT5, IL32, CALHM6, MYOM2, DCTN1, NSD2, LILRB4, CALCOCO2, IGSF6, HLA-G, MITF

Column: pone.0258316.s002.xlsx-GG_778_TH17-AA_778_TH17-Symbol
Genes (220): RHBDD1, WRAP73, ADA2, RHBDL1, LTBP2, LRIG2, CD72, TDRD6, L3MBTL2, SIX3, ADGRL2, SPC25, JPH2, LDLR, MARCO, PLA2G4C, ITGB2, GOSR1, SLC41A3, ODAPH, TLK2, RNF114, CHIT1, FCGR2B, GSTM1, CRABP2, FBXO44, DMPK, PIAS2, MMP19, EPRS1, CUZD1, RETREG3, PGS1, ZNF423, DCSTAMP, DAD1, IL20RB, RELCH, COXFA4, P2RX7, LYRM4, CD1A, AKR1B1, PLA2G4B, WLS, B4GALT7, RUBCNL, NPIPA7, FABP2, PDK2, ARHGEF6, FBXL12, CACNA2D4, DNAJB6, CATSPERE, NUDT4, HLA-G, GBP3, LY75, NDUFA3, SEC22A, PTPN2, SLC7A6, PRPF39, CLEC12A, NAPRT, LRRC57, CNOT4, XRRA1, CDK2AP2, DIAPH2, GSTO1, NOXO1, ALAS2, FANCB, DRG2, KRI1, DIABLO, TLE3, DMTF1, GRTP1, TTC23L, GIT2, CCT2, ZNF80, ELMO1, FBP1, ITPR1, NBPF10, TCEAL4, LRRC37B, HNMT, CFH, ORAI2, LINS1, NEK6, SYCE1, MSR1, ATP6V0E1, DNAJC6, ABAT, UQCRB, NLRC5, TRIM4, SYCP3, CALHM6, SCN4B, SRR, NME7, OCSTAMP, AKR1E2, NDUFA10, P4HTM, CIITA, RBM4B, ANXA6, RAB33B, XKR5, TEKT3, CD1B, ITGA2B, PSIP1, APTX, POR, RGS1, ZNF727, HSPA9, AP5M1, VASH2, GALNT8, ATP2A3, MEI1, ZBTB16, CELF1, WDR18, CLK3, TMEM51, FAN1, IQCJ-SCHIP1, CD1C, PCDHB2, WASF1, PITPNC1, RHBDL2, RGS12, CYTH4, MAP4K5, ZSCAN9, FIGNL1, ZNF501, H2AB3, TUBD1, WDR83, STXBP4, TMEM176B, LASP1, PRKCSH, SCPEP1, COA1, HOXB6, DISP1, ENOSF1, SENP1, H2AZ1, SLA, RFWD3, RFC2, ARMC6, CALCOCO2, NDRG4, TP53TG3D, DDTL, CENPK, SS18, MORF4L1, HOPX, POGZ, RTN1, XKR8, NSMCE2, DCUN1D4, C3, CRNKL1, COQ9, AP2S1, DDO, GAA, OPTN, LILRB4, B4GALT4, HYAL1, SLC9B1, BIRC2, TM4SF19, BBS7, LDHC, YY1AP1, HPGD, NOB1, NUDCD3, TMEM176A, NPIPB13, MTHFD2L, ZNF644, RER1, KDM2B, LGALS2, CA6, GOLGA6L9, KMO, FKTN, KIAA1614, SCIN, GPR160, LMO7, IKZF2, MS4A4A, EIF4B, GSTM3
